Paper: PMC11306401
Gene lists read by software from the paper's tables and supplementary files (Rummagene). Names were converted to human gene symbols, whatever the organism studied; row order is not kept.

Column: 41467_2024_50580_MOESM4_ESM.xlsx-Supplementary_Data_3-Supplementary_Data_3_Genes_related_with_HM_According_to_the_OMIM
Genes (75): ABCC6, ADAMTS18, ARL6, ARR3, BBS1, BBS10, BBS12, BBS2, BBS4, BBS5, BBS7, BBS9, BFSP2, BSG, CACNA1F, CBS, CEP290, CFAP418, CNGB3, COL11A1, COL18A1, COL2A1, COL4A3, COL4A5, COL9A1, COL9A2, CPSF1, CRYBA2, CTSH, DZIP1, EPHA2, FBN1, GNB3, GPR179, GRM6, GZF1, KCNV2, LOXL3, LRIT3, LRP2, LRPAP1, LTBP2, LZTFL1, MKKS, MKS1, MYOC, NDUFAF7, NYX, OPN1LW, OPN1MW, OPTN, P3H2, P4HA2, PAX2, PRDM5, PRIMPOL, RP1, RP2, RPGR, SCO2, SDCCAG8, SLC24A1, SLC39A5, SLITRK6, TMEM67, TNFRSF21, TRIM32, TTC8, TYR, UNC5D, VSX1, WDPCP, XYLT1, ZNF469, ZNF644

Column: 41467_2024_50580_MOESM4_ESM.xlsx-Supplementary_Data_4-Unnamed_8; 41467_2024_50580_MOESM4_ESM.xlsx-Supplementary_Data_4-Unnamed_13
Genes (21): ABCC6, ARR3, BBS2, BBS7, BBS9, CACNA1F, CEP290, COL18A1, COL2A1, COL9A2, EPHA2, GPR179, LRIT3, LTBP2, PAX2, RP1, SCO2, SDCCAG8, TMEM67, TYR, WDPCP

Column: 41467_2024_50580_MOESM4_ESM.xlsx-Supplementary_Data_4-Unnamed_18
Genes (20): ABCC6, ARR3, BBS2, BBS7, BBS9, CACNA1F, CEP290, COL18A1, COL2A1, COL9A2, GPR179, LRIT3, LTBP2, PAX2, RP1, SCO2, SDCCAG8, TMEM67, TYR, WDPCP

Column: 41467_2024_50580_MOESM4_ESM.xlsx-Supplementary_Data_13-Unnamed_6
Genes (216): ABLIM1, ACAN, ADAMTSL3, ADD3, ADIRF, ADM, AEBP1, AHNAK, AIG1, AKAP12, ANTXR1, ANXA1, ANXA2, APLP2, ATP5MC2, B2M, BEX1, BGN, BICC1, BMP4, BNIP3, C1QTNF2, C1R, C1S, CALD1, CCL26, CCN1, CCN2, CD63, CD81, CD99, CDH11, CEBPD, CENPF, CKB, CKS2, CLEC3B, CLU, COL10A1, COL12A1, COL14A1, COL1A1, COL1A2, COL3A1, COL6A1, COL6A2, COL8A1, COL8A2, COPZ2, CRABP1, CRABP2, CRYGC, CST3, CTSK, CTSL, CYP1B1, CYTL1, DAB2, DAPL1, DCN, DCT, DKK2, DOK5, DUSP1, ECRG4, EDN3, EFEMP1, EFEMP2, EGFL6, EGR1, ELN, EMP1, EMP3, EPB41L2, FBLN1, FBLN5, FCGRT, FGL2, FHL1, FHL2, FMOD, FN1, FOS, FOXC1, FXYD1, GADD45B, GAP43, GLIPR1, GPC6, GSN, H1-3, H2AZ1, H4C3, HBA2, HBG2, HERPUD1, HES5, HES6, HHIP, HMGB1, HMGB3, HNRNPA1, IGF1, IGFBP4, IGFBP5, IGFBP6, IGFBP7, ITGBL1, ITM2B, JPT1, JUN, JUNB, KCTD12, KLF2, LEPR, LMO4, LOX, LRPAP1, LTBP1, MAB21L1, MARCKSL1, MFAP4, MFAP5, MGP, MKI67, MMP16, MMP2, MRC2, NDNF, NEFL, NEFM, NFE2L2, NFKBIA, NNAT, NPDC1, NPW, NUCB2, NUPR1, NUSAP1, OGN, OLFML3, OMD, PAX6, PCOLCE, PDGFRL, PENK, PI16, PID1, PLAC9, PLCG2, PLD3, PLPP1, PLPP3, PLXNC1, PMEL, PMP22, PPIC, PRELP, PRICKLE1, PRPH, PRRX1, PSAP, PTTG1, RARRES1, RARRES2, RAX, RBP1, RCN3, RHOB, RPL7, RPS19, RPS7, RSPO3, RTN1, S100A10, S100A11, S100A4, S100A6, SCARA5, SDC2, SELENOM, SELENOP, SEMA3C, SERPINF1, SERPING1, SFRP2, SFRP4, SIX3, SIX6, SMOC2, SNCG, SNTB2, SOX2, SPARC, SPARCL1, SPINT2, STMN1, STMN2, SULF1, SYT1, TGM2, THSD4, TIMP1, TIMP3, TMSB15A, TOP2A, TSPO, TUBA1A, TUBB2B, TYMS, UBC, UBE2C, VCAN, XBP1, YBX3, ZFP36

Column: 41467_2024_50580_MOESM4_ESM.xlsx-Supplementary_Data_20-Supplementary_Data_20_Significant_DEGs_following_KDELR3_deficiency_in_RPE_based_on_DESeq2
Genes (288): ABLIM1, ACO1, ACSF2, ADAMTS15, ADAMTS9, ADD2, ADGRE1, AHNAK, ALOX5, ALPK2, ANGPTL2, ANK3, ANKRD1, ANKRD29, ANKRD33B, ANXA8, APCDD1, APOBEC3C, ARHGAP29, ARHGEF4, ARPC3, ATP6V0A4, B3GAT1, B4GALNT4, BMP4, BMPER, BRINP2, C3, C5orf15, CALB2, CAVIN1, CCDC85C, CCL2, CCRL2, CD24, CD74, CD82, CDH11, CDK14, CDON, CEBPB, CEMIP2, CIITA, CLEC19A, CLEC2B, CLIC6, CMTM3, CNIH3, COL4A3, COX7C, CPNE7, CPT1A, CRB2, CTNND2, CTSS, CXCL8, CYP1A1, CYP1B1, DAAM2, DAB1, DACH1, DCDC2C, DENND2A, DENND2D, DLEU7, DMKN, DMRTA1, DOCK2, DOK5, DSC2, DUSP1, DUSP5, DYSF, EDA, EFEMP1, EFNB2, EML1, EPB41L4A, EPHA4, ERBB4, ERICH5, F2RL1, F2RL2, FAM13C, FAT3, FBLN5, FBN1, FBN2, FBXL13, FCGRT, FIBIN, FLT3, FRAS1, FSD1, FSHR, FST, FZD1, GABRA5, GAS1, GNAL, GRIK5, GRM1, GSTO1, HCN2, HIP1, HLF, HS6ST2, HSD17B2, ICAM1, ID4, IFI44L, IFIT1, IGFBP5, IGFN1, IL1B, IL21R, IL7R, IRAK2, ITGAX, ITGB4, JUP, KCNC4, KCNJ2, KCNS1, KCTD8, KDELR3, KIF20A, KIF21B, KLF13, KREMEN1, KRT16, KRT31, KRT33B, KRT34, KRTAP2-3, LACTB, LAMA3, LCNL1, LCP1, LHX2, LMO4, LONRF1, LOX, LPCAT2, LRRC15, LRRC17, MAOB, MAPRE2, MAT1A, MDK, MEIOB, MGAT4B, MITF, MLLT11, MLPH, MMP1, MMP14, MMP15, MTUS1, MYLIP, MYO7A, MYOZ2, NANOS1, NAP1L3, NBEA, NCKAP5, NDRG4, NFATC2, NFIA, NFIB, NFKBIE, NID2, NLGN1, NLGN4X, NPPB, NR1H3, NTN4, NTNG1, OSBP2, OXTR, PCDH17, PCDH18, PCDH7, PCLO, PDE7B, PDGFRB, PDGFRL, PDZD2, PDZRN3, PEG10, PIP5K1B, PKP3, PLA2G4C, PLCB1, PLCE1, PLEKHA7, PPL, PPP2R2B, PRKCB, PRKCD, PRKCZ, PSD3, PTPN22, PTPRH, PTX3, RAB13, RAB15, RAC2, RAP1GAP2, RASA3, RASD2, RBPMS2, RELN, RENBP, RGN, RNF128, RNF157, RPS6KA2, RSAD2, RYR2, S1PR5, SACK1H, SAMD9L, SCARA3, SCG2, SCN5A, SDK1, SEC22B, SEMA3F, SEPTIN3, SEPTIN4, SERINC2, SERPINB2, SERPINE1, SERPINE3, SLC22A3, SLC2A1, SLC2A10, SLC38A5, SLC5A3, SLC7A11, SLC7A8, SLITRK4, SMAD6, SP140, SPHK1, SPOCK1, SPP1, SRPX2, ST3GAL5, ST6GAL2, STEAP1, SULF2, SVIL, SYNM, SYNPO, SYT17, TAGLN, TC2N, TCP11L2, TENT5A, TENT5C, TGFBI, TGFBR3, TGM2, THBS1, TIMP3, TIMP4, TLE4, TLL1, TMEM233, TMEM273, TMT1A, TNNT1, TRIM5, TRPM3, TRRAP, TYRP1, UNC5D, VAC14, VAT1L, VPS13C, WNK2, ZNF257, ZNF292, ZNF518B, ZNF608, ZNF672

Column: 41467_2024_50580_MOESM4_ESM.xlsx-Supplementary_Data_20-Unnamed_3
Genes (287): ABLIM1, ACO1, ACSF2, ADAMTS15, ADAMTS9, ADD2, ADGRE1, AHNAK, ALOX5, ALPK2, ANGPTL2, ANK3, ANKRD1, ANKRD29, ANKRD33B, ANXA8, APCDD1, APOBEC3C, ARHGAP29, ARHGEF4, ARPC3, ATP6V0A4, B3GAT1, B4GALNT4, BMP4, BMPER, BRINP2, C3, C5orf15, CALB2, CAVIN1, CCDC85C, CCL2, CCRL2, CD24, CD74, CD82, CDH11, CDK14, CDON, CEBPB, CEMIP2, CIITA, CLEC19A, CLEC2B, CLIC6, CMTM3, CNIH3, COL4A3, COX7C, CPNE7, CPT1A, CRB2, CTNND2, CTSS, CXCL8, CYP1A1, CYP1B1, DAAM2, DAB1, DACH1, DCDC2C, DENND2A, DENND2D, DLEU7, DMKN, DMRTA1, DOCK2, DOK5, DSC2, DUSP1, DUSP5, DYSF, EDA, EFEMP1, EFNB2, EML1, EPB41L4A, EPHA4, ERBB4, ERICH5, F2RL1, F2RL2, FAM13C, FAT3, FBLN5, FBN1, FBN2, FBXL13, FCGRT, FIBIN, FLT3, FRAS1, FSD1, FSHR, FST, FZD1, GABRA5, GAS1, GNAL, GRIK5, GRM1, GSTO1, HCN2, HIP1, HLF, HS6ST2, HSD17B2, ICAM1, ID4, IFI44L, IFIT1, IGFBP5, IGFN1, IL1B, IL21R, IL7R, IRAK2, ITGAX, ITGB4, JUP, KCNC4, KCNJ2, KCNS1, KCTD8, KDELR3, KIF20A, KIF21B, KLF13, KREMEN1, KRT16, KRT31, KRT33B, KRT34, KRTAP2-3, LACTB, LAMA3, LCNL1, LCP1, LHX2, LMO4, LONRF1, LOX, LPCAT2, LRRC15, LRRC17, MAOB, MAPRE2, MAT1A, MDK, MEIOB, MGAT4B, MITF, MLLT11, MLPH, MMP1, MMP14, MMP15, MTUS1, MYLIP, MYO7A, MYOZ2, NANOS1, NAP1L3, NBEA, NCKAP5, NDRG4, NFATC2, NFIA, NFIB, NFKBIE, NID2, NLGN1, NLGN4X, NPPB, NR1H3, NTN4, NTNG1, OSBP2, OXTR, PCDH17, PCDH18, PCDH7, PCLO, PDE7B, PDGFRB, PDGFRL, PDZD2, PDZRN3, PEG10, PIP5K1B, PKP3, PLA2G4C, PLCB1, PLCE1, PLEKHA7, PPL, PPP2R2B, PRKCB, PRKCD, PRKCZ, PSD3, PTPN22, PTPRH, PTX3, RAB13, RAB15, RAC2, RAP1GAP2, RASA3, RASD2, RBPMS2, RELN, RENBP, RGN, RNF128, RNF157, RPS6KA2, RSAD2, RYR2, S1PR5, SACK1H, SAMD9L, SCARA3, SCG2, SCN5A, SDK1, SEC22B, SEMA3F, SERINC2, SERPINB2, SERPINE1, SERPINE3, SLC22A3, SLC2A1, SLC2A10, SLC38A5, SLC5A3, SLC7A11, SLC7A8, SLITRK4, SMAD6, SOD2, SP140, SPHK1, SPOCK1, SPP1, SRPX2, ST3GAL5, ST6GAL2, STEAP1, SULF2, SVIL, SYNM, SYNPO, SYT17, TAGLN, TC2N, TCP11L2, TENT5A, TENT5C, TGFBI, TGFBR3, TGM2, THBS1, TIMP3, TIMP4, TLE4, TLL1, TMEM233, TMEM273, TMT1A, TNNT1, TRIM5, TRPM3, TRRAP, TYRP1, UNC5D, VAC14, VAT1L, VPS13C, WNK2, ZNF257, ZNF292, ZNF518B, ZNF608, ZNF672

Column: 41467_2024_50580_MOESM4_ESM.xlsx-Supplementary_Data_28-Unnamed_1
Genes (18): ADAMTS2, CLDN16, COL11A1, COL1A1, COL4A1, COL4A3, COL4A5, COL5A1, EFEMP1, FBN1, FBN2, FKBP14, KDELR3, PLOD1, PLOD3, SNTB1, TGFBR1, VCAN
